Paper: PMC11314172
Source: Rummagene, which extracts columns of genes from supplementary tables. Genes are given as human symbols even where the study used another organism, and not in the table's order.

Column: molecules-29-03584.nxml-Table_2-Sample_Label
Genes (9): ATP5PF, F2, F3, F5, F7, F8, F9, SLC10A4, SLC10A7
